Source: Rummagene, which extracts columns of genes from supplementary tables. Genes are given as human symbols even where the study used another organism, and not in the table's order.

Genes (63): ADGRG2, ATP1B1, ATP1B3, BHLHE41, BHMT, BTN3A3, C4BPA, CARMIL1, CCL2, CHN1, COL3A1, CSF1, CXCR4, CYCS, DENND4B, EDN2, ELAVL2, EMC1, FGF7, GABARAP, GABRE, GATA3, H4C3, HEY1, HK3, IFIT5, IGFBP6, IL10, IL13RA1, IL1A, IRF1, JUN, KIF21A, LTA, MAP2K6, MEF2C, MMP1, NFIX, NFKBIA, NLGN1, NR3C1, OSGIN2, PDGFB, PHACTR2, PHLDA1, PLAU, PLAUR, PLPBP, PLPP3, RAP1A, RASGRP1, RSAD2, SERINC3, SRI, SRP54, STAR, SUMO1, TCF7L2, THBS1, TNFAIP3, TRAF1, VTA1, WNT11
Column: v1.xml-Table_1-GeneSymbol

Paper: PMC3422647
